Paper: PMC6296031
Source: Rummagene, which extracts columns of genes from supplementary tables. Genes are given as human symbols even where the study used another organism, and not in the table's order.

Column: 13024_2018_296_MOESM3_ESM.xlsx-Consistently_Regulated-Symbol
Caption: [28], and compared them to the DEGs from the 8-month old rTg4510 (Additional file **3**)  Table S2. The list of DEGs in three microglia transcriptomic studies. (XLSX 240 kb)
Genes (248): ACACA ACTR3B ADAP1 ADRB2 ADSS1 AIG1 ALCAM ANGPTL7 ANXA4 ANXA5 APBB2 APLP2 APOC1 APOC2 APOC4 APOE ARHGAP4 ARL5C ARNT2 ARRDC4 ASB10 ASB2 ATP1A3 ATP6V0D2 AXL BANK1 BCAR3 BCL2 BHLHE40 BRI3BP BST2 CACNA1A CADM1 CAPG CCL24 CCR5 CD274 CD300LF CD5 CD52 CD72 CD74 CDK18 CEBPD CEP68 CH25H CHST11 CHST2 CHST8 CIB1 CLEC7A CLIC4 CMTM7 CORO1C COX6A2 CPD CRIP1 CRYBA4 CRYBB1 CSF1 CSF2RA CST7 CTSE CXCL10 CXCL14 CXCR4 CYBB CYTIP DDX31 DHCR7 DKK2 DNAJB14 DPP7 DUOXA1 DUSP7 ECHS1 ECSCR EEF2K EEPD1 EFR3B EGLN3 ELL2 ENG EPHA2 EPHX1 FABP3 FABP5 FAM20C FGF13 FGL2 FGR FLT1 FXYD5 FYN GAL3ST4 GAPDH GAS2L3 GAS7 GCNT2 GGCT GGH GGT5 GGTA1 GIMAP6 GLB1 GLIPR1 GNG12 GNPTAB GOT1 GP9 GPNMB GPR65 GRAP GUSB GYG1 HAAO HCST HECTD2 HIF1A HLF HPSE IFIT2 IGF1 IL12B IL1B IL1R1 IL1RN IL7R INF2 IQGAP1 IRAK3 ITGA5 ITGA9 ITGAX KCNJ2 KHDRBS3 KIAA1217 KIF1A LDHA LDLR LGALS3 LGALS3BP LMNA LOX LPL LRPAP1 LY9 LYZL4 MAF MAMDC2 MIF MPI MTSS1 MYO1E MYO5A NAP1L1 NCAPH NCEH1 NDUFA1 NEXN NFIL3 NR4A3 NRP1 OSBPL3 OSBPL8 PDCD1 PGK1 PHLDA1 PIGQ PLAUR PLD1 PLD3 PLIN2 PMVK PRDM1 PRKCA PSAT1 PTCHD1 PTGER4 PTGS2 PYGL RAB20 RAI14 RAMP1 RAP2B RAPGEF5 RASSF3 RELL1 RFTN1 RHOC RTN1 S100A1 SDC3 SDF2L1 SELENOM SEMA4B SERPINE1 SERPINE2 SERPINF1 SESN1 SIVA1 SLC13A3 SLC16A3 SLC2A5 SLC2A6 SLC39A12 SLC40A1 SLC44A1 SLCO4A1 SOX4 SPP1 SQOR ST14 ST8SIA4 ST8SIA6 STAB1 STING1 SULF2 SYNGR1 TAMALIN TCEAL9 TGM2 THBS1 TJP1 TLR2 TMBIM1 TMEM119 TMEM178A TMEM204 TMEM205 TNFAIP2 TNFSF8 TNFSF9 TPD52 TPI1 TPM4 TPPP TSPAN18 TSPO TTYH2 UPK1B USP18 VAT1 VIM VPS13C WDFY2 ZBP1 ZFAND2A

Column: 13024_2018_296_MOESM3_ESM.xlsx-APP-PS1-geneSymbol
Caption: [28], and compared them to the DEGs from the 8-month old rTg4510 (Additional file **3**)  Table S2. The list of DEGs in three microglia transcriptomic studies. (XLSX 240 kb)
Genes (800): ABCC3 ABHD15 ABL1 ACACA ACOD1 ACOT1 ACTB ACTG1 ACTR3B ACVR2B ACY1 ADA ADAM8 ADAMTS1 ADAMTSL2 ADAP1 ADAP2 ADARB1 ADGRE1 ADGRG1 ADM ADORA1 ADRB2 ADSS1 AGAP1 AGPAT4 AIG1 AKAP5 AKT3 ALCAM ALDH2 ALDOA ALDOC ALKBH2 ALOX5AP ANGPTL4 ANGPTL7 ANKRD33B ANKRD37 ANTXR2 ANXA2 ANXA4 ANXA5 APBB2 APLP2 APOC1 APOC2 APOC4 APOE APOLD1 ARAP2 AREG ARHGAP22 ARHGAP4 ARHGAP45 ARHGEF10L ARID3A ARIH2 ARL5C ARMC2 ARMC3 ARNT2 ARRB1 ARRDC4 ASB10 ASB11 ASB2 ASPNAT ATF5 ATG16L2 ATG9A ATP1A3 ATP1B3 ATP6V0A2 ATP6V0D2 ATP6V0E2 ATP6V1A ATXN10 AVPI1 AXL B4GALT4 BAIAP2L2 BANK1 BBS10 BCAN BCAR3 BCL2 BCL3 BCL6 BHLHE40 BIN1 BMF BMP2K BNIP3 BRI3BP BSG BST2 BTLA C1QTNF12 CACNA1A CACNB4 CADM1 CALM2 CAMK2N1 CAMKK1 CAMKV CAPG CARD11 CCK CCL24 CCL7 CCL8 CCR5 CCR7 CD14 CD164 CD274 CD28 CD300LF CD33 CD34 CD3D CD5 CD52 CD63 CD68 CD69 CD72 CD74 CD79B CD9 CD93 CD99 CDK18 CDKN1A CDKN2A CEBPD CENPE CEP68 CFP CGN CH25H CHAF1B CHCHD10 CHST10 CHST11 CHST2 CHST3 CHST7 CHST8 CHSY1 CIART CIB1 CISH CITED2 CITED4 CKB CLDN11 CLEC10A CLEC1A CLEC2D CLEC7A CLIC4 CLU CMTM6 CMTM7 CNN3 COL9A2 COLEC12 COQ7 CORO1C COX6A2 CPD CPEB1 CPQ CREB3L2 CREM CRIP1 CRLF2 CRYBA4 CRYBB1 CSF1 CSF1R CSF2RA CSPG4 CSRNP1 CST3 CST7 CTNND2 CTSB CTSD CTSE CTSL CX3CR1 CXCL1 CXCL10 CXCL14 CXCL2 CXCR4 CYBB CYP51A1 CYTH4 CYTIP DACT1 DBP DCSTAMP DDIT4 DDX31 DGKZ DHCR24 DHCR7 DHX32 DKK2 DNAH2 DNAJB14 DNASE1L1 DOCK10 DOK3 DOT1L DPP7 DPYS DTNBP1 DUOXA1 DUSP5 DUSP7 ECHS1 ECSCR EEA1 EEF2K EEIG2 EEPD1 EFEMP2 EFNA5 EFNB1 EFR3B EGLN3 EGR2 EHD1 ELL2 ELOVL7 EML2 ENG EPHA2 EPHX1 EPN2 ERO1A ETS2 ETV4 ETV5 EXOSC2 F13A1 F2R F3 FABP3 FABP5 FAM110D FAM162A FAM20C FASTKD3 FBLIM1 FBXL16 FCGR1A FCHSD2 FDPS FEM1B FEZ2 FGD2 FGF1 FGF13 FGL2 FGR FKBP1B FLCN FLT1 FNDC4 FNIP2 FOSL2 FRMD4A FRMD4B FXYD5 FXYD6 FYN GADD45A GAL3ST4 GAPDH GARNL3 GAS2L3 GAS7 GATM GCH1 GCN1 GCNT1 GCNT2 GDF15 GDF9 GGA2 GGCT GGH GGT5 GGTA1 GHR GIMAP1 GIMAP6 GJB6 GKN1 GLB1 GLIPR1 GLUL GNA15 GNG12 GNPTAB GOLM1 GOT1 GP9 GPD1 GPHA2 GPNMB GPR132 GPR162 GPR183 GPR65 GPR84 GPRASP2 GRAP GRHL1 GRIFIN GRK2 GSN GSTO1 GTF3C4 GUSB GYG1 H1-2 H1-4 HAAO HACD2 HBEGF HCCS HCK HCST HDAC9 HECTD2 HES1 HEXA HIF1A HIGD1A HLF HMGCS1 HMGN3 HPS3 HPSE HSPA1A HTATIP2 HTRA1 ID3 IDH2 IDI1 IER2 IER3 IER5L IFI30 IFIT2 IFIT3 IFITM2 IFITM3 IFNG IFNGR1 IGF1 IGFBP5 IGFBP6 IL12B IL16 IL18BP IL1A IL1B IL1R1 IL1RN IL23A IL3RA IL4I1 IL6R IL7R IMPACT IMPDH1 INF2 INPP5D IQGAP1 IQGAP3 IRAK3 IRF4 ISG15 ITGA5 ITGA9 ITGAX ITPRIP IVNS1ABP JUN KCNJ2 KCNK12 KCNK6 KCTD6 KHDRBS3 KIAA1217 KIF1A KLF10 KLF2 KLF3 KLF7 KLHL6 KLK8 LCK LDHA LDHB LDLR LEFTY1 LFNG LGALS3 LGALS3BP LGI2 LGMN LILRB3 LILRB4 LITAF LMNA LMNB1 LOX LPL LRBA LRFN4 LRPAP1 LRRC14B LRRC3 LRRFIP1 LST1 LTC4S LY9 LYL1 LYZL4 MAF MAFF MAGED1 MALT1 MAMDC2 MANSC1 MAPKAPK2 MAPKAPK3 MARCKS MARCKSL1 MCOLN2 MDFIC MEOX1 MFNG MGAT4A MIF MKNK2 MNDA MOCOS MPI MRC1 MRGPRE MS4A4A MS4A7 MTMR11 MTSS1 MTUS1 MVD MX1 MYC MYO1E MYO5A NAB1 NAB2 NAGLU NAP1L1 NBEAL2 NBL1 NCAPH NCEH1 NDRG4 NDUFA1 NEIL2 NES NEXN NFAM1 NFIL3 NFKB2 NFKBIE NGEF NIBAN2 NLRP3 NMB NOCT NOD2 NPC2 NR1D1 NR4A2 NR4A3 NRBF2 NRM NRP1 NRP2 NRSN1 NTN3 OASL ODC1 OSBPL3 OSBPL8 OSGIN1 OTUD1 OTULINL P2RY12 P2RY13 P3H3 PACSIN1 PADI3 PAF1 PDCD1 PDE2A PDE4B PDGFC PDLIM4 PELI2 PELO PERP PF4 PFKL PGAM1 PGK1 PGM2 PHF11 PHGDH PHLDA1 PHLDA3 PHLDB1 PHYHD1 PID1 PIGA PIGQ PIK3R1 PIM3 PKM PKP2 PLAUR PLBD2 PLCL2 PLD1 PLD3 PLD4 PLEK PLEKHH1 PLEKHM2 PLEKHO1 PLIN2 PLP2 PLPP1 PLXNA2 PMAIP1 PMEPA1 PMVK PPM1J PPP1R3C PRDM1 PRDX4 PRELID2 PRICKLE1 PRKCA PRKG1 PRNP PROCR PRR15 PRR5L PSAT1 PSMB6 PTCHD1 PTGER4 PTGS1 PTGS2 PVR PXDN PYGL QPCT QPCTL QPRT RAB20 RAB34 RAB3IL1 RAI14 RALGPS2 RAMP1 RAMP3 RAP2B RAPGEF5 RASD2 RASGEF1A RASSF1 RASSF3 RELB RELL1 RFTN1 RFTN2 RGS1 RGS10 RGS11 RGS14 RGS16 RHOB RHOC RHOF RNASEH2B RNF128 ROPN1L RORA RPS6KA1 RRAD RSAD2 RSPO1 RTN1 RTP4 RUMY1 RUSC2 RXRG S100A1 SALL1 SAMD4B SAMD9L SASH3 SCAMP2 SCAMP5 SCARB1 SCD5 SCRT1 SDC3 SDC4 SDF2L1 SDF4 SELENOM SELENOP SELPLG SEMA4B SERINC3 SERPINE1 SERPINE2 SERPINF1 SESN1 SGMS1 SGSH SH3BGRL SH3PXD2B SIGLEC5 SIK1 SIL1 SIPA1 SIVA1 SKAP1 SLA SLC13A3 SLC15A3 SLC16A3 SLC1A3 SLC23A2 SLC25A13 SLC25A25 SLC25A37 SLC26A11 SLC2A1 SLC2A3 SLC2A5 SLC2A6 SLC35E4 SLC36A2 SLC39A12 SLC40A1 SLC43A3 SLC44A1 SLC46A1 SLC5A10 SLC66A2 SLC66A3 SLC7A1 SLCO2B1 SLCO4A1 SMPDL3A SNN SNPH SNTA1 SOD2 SOX4 SOX7 SPARC SPEG SPP1 SQLE SQOR SREBF2 SRGN SRSF2 SRXN1 ST14 ST8SIA4 ST8SIA6 STAB1 STARD4 STING1 STX11 SULF2 SULT1A1 SYNGR1 TAMALIN TBC1D16 TBC1D4 TCAP TCEAL9 TECPR1 TEF TGFBI TGFBR1 TGM2 THBS1 TIGD4 TIMP2 TIPARP TIPE1 TJP1 TLE3 TLR2 TM6SF1 TMBIM1 TMED3 TMEM119 TMEM170B TMEM178A TMEM202 TMEM204 TMEM205 TMEM37 TMEM39A TMEM44 TMEM51 TMEM52 TMEM63A TMEM86A TMSB4X TNFAIP2 TNFAIP8 TNFSF8 TNFSF9 TPD52 TPI1 TPM4 TPPP TPST2 TREM2 TRIB3 TRPC4 TRPM1 TRPM6 TSC22D1 TSC22D3 TSPAN14 TSPAN17 TSPAN18 TSPO TTC7A TTYH2 TUSC1 TXNDC16 TXNIP TXNRD1 TYROBP UAP1 UBC UCK2 UNC13B UNC5A UNC93B1 UPK1A UPK1B USP12 USP18 USP21 USP30 VAT1 VEGFA VIM VKORC1 VPS13C VPS18 VPS37B VSIG8 WDFY2 WIF1 WIPF3 YDJC YIPF7 ZBP1 ZBTB16 ZFAND2A ZFHX3 ZFP36L2 ZFP90
